Paper: PMC8013364
Source: Rummagene, which extracts columns of genes from supplementary tables. Genes are given as human symbols even where the study used another organism, and not in the table's order.

Column: JCMM-25-4157-s001.xlsx-Sheet1-Supplementary_Table1_100_associated_genes_for_TMPRSS2_in_PRAD
Caption: database gave a total of 100 associated genes for TMPRSS2 in PRAD (Supplementary Table **S1**)  Table S1  Click here for additional data file
Genes (97): HACD3 PSD4 SCAMP4 SNX25 FAM219B ABHD3 SAR1B DHTKD1 TPD52 NHSL3 SHROOM2 PLIN3 C1orf210 BCL2L2 PLPP6 SUOX VPS37C RREB1 TNFAIP8 PHF8 BTD DLG2 R3HDM2 JKAMP COG5 SLC33A1 PIP4K2C ZBTB7B ARG2 GREB1 SLC45A3 DENND1C NIBAN2 MAP2K4 PMEPA1 RDH11 TUSC3 DCAF11 DOP1B ERLEC1 MAN2B2 SLC35A3 FBXO42 TBL1Y SCAMP2 BSDC1 KIAA0319L SNAP23 PTGR3 SYT7 LAMP2 ZBTB42 CYB561 TMEM63B ERGIC1 AKAP1 CPEB3 NIPAL2 TOM1L2 DHRS7 ELOVL7 TCAF1 NECTIN4 PLA2G12A SLC9A2 AQP11 HLCS PPM1K STYK1 FITM2 ABAT ELL2 PIGH APLP2 BCAS1 ALDH1A3 ACLY ALDH6A1 SLC16A9 TEX261 TMBIM6 ZNF532 PAFAH2 TTC7B YIPF1 MORC4 CTH MIOS SRP54 SORD ADIPOR2 SPATA13 OCIAD1 SETD7 PTPRF TMEM192 CDS1
